Paper: PMC12268711
Gene lists read by software from the paper's tables and supplementary files (Rummagene). Names were converted to human gene symbols, whatever the organism studied; row order is not kept.

Column: fvets-12-1565807.nxml-Table_2-Symbol
Genes (14): ACP3, ACTL7A, ANO2, CNNM1, ERN2, FGFBP1, FSIP2, GJB1, GPR22, ITGB6, P2RX2, QRFPR, RNASE12, SCGN

Column: fvets-12-1565807.nxml-Table_3-Gene_name
Genes (14): ABLIM2, AMDHD1, DSG4, GCA, KAT2A, LPIN1, LYSMD3, MAP4, MPC1, RAB34, SLC35G1, UBE2S, VGLL4, YAF2
